Source: Rummagene, which extracts columns of genes from supplementary tables. Genes are given as human symbols even where the study used another organism, and not in the table's order.

Genes (5): ASXL1 DNMT3A EZH2 ISM1 TET2
Column: ijms-22-02964.nxml--Samples_Molecular_Screening
Caption: transcriptional regulator 1, EZH2 (enhancer of zeste homolog 2) and IDH1/2 (isocitrate dehydrogenase 1/2) (**Table 1**)  Mutated genes related to epigenetic modification in mastocytosis 1TET2ASXL1DNMT3AIDH2EZH2

Genes (5): ASXL1 DNMT3A EZH2 SMPD1 TET2
Column: ijms-22-02964.nxml--Ref

Genes (5): ASXL1 DNMT3A EZH2 TBXT TET2
Column: ijms-22-02964.nxml--Unnamed_3

Paper: PMC7999363
